Paper: PMC9263187 (part 1 of 2)
Gene lists read by software from the paper's tables and supplementary files (Rummagene). Names were converted to human gene symbols, whatever the organism studied; row order is not kept.

Column: Table_2.xlsx-Table_S2-Signature_related_gene_sets_used_in_macrophage_Related_to_Figure_S9
Caption: gene lists for T cells signature and macrophages were listed in Tables S1 and **S2**  Click here for additional data file
Genes (19): CCL5, CCR7, CD40, CD80, CD86, CXCL10, CXCL11, CXCL9, FCGR1A, IDO1, IL1A, IL1B, IL6, IRF1, IRF5, KYNU, MARCO, NOS2, TNF

Column: Table_2.xlsx-Table_S2-Unnamed_1
Caption: gene lists for T cells signature and macrophages were listed in Tables S1 and **S2**  Click here for additional data file
Genes (46): ARG1, ARG2, CCL13, CCL17, CCL18, CCL20, CCL22, CCL24, CCL4, CD163, CD200R1, CD274, CD276, CLEC7A, CSF1R, CTSA, CTSB, CTSD, EGF, FASLG, FCER2, FN1, IL10, IL1R2, IL1RN, IL4R, IRF4, LYVE1, MARCO, MMP14, MMP19, MMP9, MRC1, MSR1, PDCD1LG2, TGFB1, TGFB2, TGFB3, TNFSF12, TNFSF8, VEGFA, VEGFB, VEGFC, VEGFD, VTCN1, WNT7B

Column: Table_2.xlsx-Table_S2-Unnamed_2
Caption: gene lists for T cells signature and macrophages were listed in Tables S1 and **S2**  Click here for additional data file
Genes (10): IL10, IL11, IL13, IL18BP, IL1R2, IL1RN, IL4, TGFB1, TNFRSF1A, TNFRSF1B

Column: Table_2.xlsx-Table_S2-Unnamed_3
Caption: gene lists for T cells signature and macrophages were listed in Tables S1 and **S2**  Click here for additional data file
Genes (10): CCL13, CCL17, CCL2, CCL22, CCL3, CCL5, CCL7, CCL8, IL1B, TNF

Column: Table_2.xlsx-Table_S2-Unnamed_4
Caption: gene lists for T cells signature and macrophages were listed in Tables S1 and **S2**  Click here for additional data file
Genes (5): HLA-A, HLA-B, HLA-C, MICA, MICB

Column: Table_2.xlsx-Table_S2-Unnamed_5
Caption: gene lists for T cells signature and macrophages were listed in Tables S1 and **S2**  Click here for additional data file
Genes (9): ADAM10, CCL5, CD274, CD47, FASLG, HLA-G, IL10, PTGER4, TGFB1

Column: Table_1.xlsx-Table_S1-Signature_related_gene_sets_used_in_NK_T_cells_Related_to_Figure_2_Figure_3_and_Figure_S4
Caption: in Seurat. The gene lists for T cells signature and macrophages were listed in **Tables S1**  Click here for additional data file
Genes (284): ABLIM1, AKIRIN1, AMD1, ANKRD37, ANXA1, APMAP, AREG, ARID5A, ARID5B, ARL4A, ATP1A1, ATP1B3, AUTS2, B4GALT1, BAG3, BAZ1A, BCAS2, BIRC3, BRD2, BTG1, BTG2, BZW1, C1orf56, CACYBP, CALM1, CAMK4, CCNH, CCR7, CCSER2, CD44, CD55, CD6, CD69, CD8A, CDC42SE2, CDK17, CDKN1A, CEMIP2, CHD1, CHORDC1, CLDND1, CLEC2B, CLEC2D, CLK1, CMC1, CNOT6L, CREM, CRTAM, CSRNP1, CST7, CXCR4, CYCS, CYTIP, DCTN6, DDIT3, DDIT4, DDX24, DDX3X, DDX3Y, DDX5, DNAJA1, DNAJB1, DNAJB6, DNAJB9, DNTTIP2, DUSP1, DUSP10, DUSP2, DUSP4, EEF1A1, EIF1, EIF4A1, EIF4A2, EIF4A3, EIF4G2, EIF5, ELF1, ELL2, EMD, EML4, EZR, FAM133B, FAM177A1, FGFR1OP2, FKBP4, FOS, FOSL2, FTH1, FUS, FYN, G3BP2, GABARAPL1, GADD45B, GLIPR1, GNG2, GPBP1, GPR183, GPR65, GSPT1, GTF2B, GZMK, H2AX, H2AZ1, H3-3B, HERPUD2, HEXIM1, HNRNPA0, HNRNPH1, HSP90AA1, HSP90AB1, HSPA1A, HSPA1B, HSPA5, HSPA6, HSPA8, HSPD1, HSPE1, HSPH1, IDI1, IDS, IER2, IFRD1, IL7R, ISCA1, JMJD6, JOSD1, JUN, JUNB, KDM6B, KLRB1, KMT2E, KPNA2, LDHA, LEPROTL1, LITAF, LMNA, LYAR, MAFF, MAP1LC3B, MAT2A, MCL1, MGAT4A, MPZL3, MRPL18, MT1X, MYADM, NAA50, NBEAL1, NDUFS5, NEU1, NOP56, NOP58, NR3C1, NR4A1, NR4A2, NUDT4, OASL, OAT, ODC1, P2RY10, P2RY8, PABPC1, PAF1, PARP8, PBX4, PDCD4, PDCL3, PDE4B, PDE4D, PFKFB3, PIK3R1, PLK3, PNRC1, POLR3E, PPP1CB, PPP1R15A, PPP1R2, PPP2R5C, PRNP, PTGER4, PTGES3, PTMA, PTP4A1, PTPRC, RALGAPA1, RANBP2, RBM39, RBM8A, REL, RGCC, RHOH, RNF125, RNF19A, RORA, RPL10, RPL13A, RPL21, RPL23A, RPL3, RPL34, RPL36A, RPL39, RPL41, RPL7, RPL9, RPS10, RPS14, RPS15A, RPS16, RPS17, RPS18, RPS19, RPS2, RPS25, RPS27, RPS27A, RPS28, RPS29, RPS3, RPS3A, RPS6, RSRP1, S1PR1, SAMSN1, SARAF, SATB1, SBDS, SC5D, SELENOK, SERTAD1, SETD2, SF1, SH2D2A, SKIL, SKP1, SLBP, SLC2A3, SLC38A1, SLC38A2, SLC3A2, SLC7A5, SMCHD1, SNU13, SOD1, SRGN, SRRT, SRSF2, SRSF3, SRSF5, SRSF7, STAT4, STK17A, SYAP1, SYTL3, TC2N, TENT5C, TGFB1, TGIF1, TIPARP, TNFAIP3, TNFSF9, TOB1, TRAT1, TSC22D3, TSPYL1, TSPYL2, TUBA1A, TUBA4A, TUBB2A, TUBB4B, UBB, UBC, UBE2B, USP36, VPS37B, XCL1, XCL2, YPEL5, ZC3H12A, ZC3HAV1, ZFAND2A, ZFP36, ZFP36L2, ZNF331

Column: Table_1.xlsx-Table_S1-Unnamed_1
Caption: in Seurat. The gene lists for T cells signature and macrophages were listed in **Tables S1**  Click here for additional data file
Genes (314): ACP1, ADAM28, AHCY, ALOX5, ANAPC11, ANP32A, ARHGDIB, ARL6IP1, ARL6IP4, ARLN, ARPC5L, ATP5F1B, ATP5MC1, ATP5ME, ATP5MK, ATP6V1E1, ATP6V1G1, BANF1, BLOC1S1, BLOC1S2, BLOC1S6, BTF3, CALM2, CALM3, CAMK1, CAMTA1, CAP1, CAPZA1, CAPZB, CCL5, CCNI, CCT2, CCT5, CD2BP2, CD37, CD3D, CD53, CD86, CDC123, CDK4, CDV3, CEP57, CHCHD10, CHCHD2, CHD7, CIITA, COMMD3, COPE, COPS3, COTL1, COX17, COX6A1, COX6B1, COX6C, COX7A2, COX7C, COX8A, CPNE3, CYB5R3, CYBC1, CYC1, CYRIB, DENND3, DGKD, DNAJC15, DNAJC7, DNAJC8, DNASE1, DSTN, DYNLL1, EEF2, EHMT1, EIF2S2, EIF3D, EIF3E, EIF3F, EIF3H, EIF3M, ELAVL1, ELOB, ELOC, ENO1, ENY2, ERP44, EWSR1, FABP5, FCER2, FCRL5, FDFT1, FERMT3, FKBP1A, GCA, GSTP1, GTF2A2, GTF2I, H1-2, H2AX, HADHA, HNRNPAB, HNRNPC, HNRNPF, HNRNPK, HNRNPR, HOPX, HSPA4, IDH2, IFITM1, IL7R, ILF2, IMPDH2, INS, ISG20, KGD4, KLRB1, LAPTM5, LARP7, LDHB, LILRB1, LPIN1, LRRK1, LSM14A, LSM4, LSM7, LUC7L3, LYSMD2, MAGOH, MATR3, MCM6, MDH2, MDM4, METTL21A, MFAP1, MGMT, MMADHC, MRPL16, MRPL20, MRPL22, MRPL52, MRPS15, MRPS21, MRPS23, MTDH, MYL6, NBEAL1, NCF4, NCOA3, NCOR2, NDUFA11, NDUFA12, NDUFA13, NDUFA2, NDUFAB1, NDUFAF3, NDUFAF8, NDUFB1, NDUFB5, NDUFV2, NEDD8, NIN, NUDT21, NUTF2, PAICS, PARK7, PIF1, PKM, PLEKHA2, PMVK, PNN, POLR1D, POLR2J, POMP, PPHLN1, PPIA, PRDX2, PRDX5, PRKDC, PRMT1, PSMA7, PSMB1, PSMB2, PSMB3, PSMB7, PSMC1, PSMC3, PSMD8, RAC1, RACK1, RAD17, RAD21, RAD23B, RAP1B, RBM17, RBM3, RFX5, RHOH, RNASEH2C, ROMO1, RPL10, RPL10A, RPL11, RPL13, RPL13A, RPL14, RPL17, RPL19, RPL22, RPL22L1, RPL23, RPL23A, RPL26, RPL27, RPL27A, RPL3, RPL30, RPL31, RPL32, RPL34, RPL35, RPL35A, RPL36, RPL36A, RPL37, RPL37A, RPL38, RPL5, RPL8, RPLP2, RPS11, RPS12, RPS14, RPS15A, RPS16, RPS18, RPS19, RPS20, RPS21, RPS23, RPS25, RPS27, RPS27A, RPS27L, RPS28, RPS29, RPS3, RPS4X, RPS4Y1, RPS5, RPS6, RPS7, RPS8, RPSA, SDHD, SEC62, SERBP1, SET, SFT2D1, SH3BP5, SHKBP1, SHMT2, SINHCAF, SLC25A3, SLIRP, SMC1A, SMC3, SNRPA, SNRPB2, SNRPC, SNRPD3, SP140, SPCS2, SPINT2, SRP14, SRSF2, SRSF3, SSBP1, SSRP1, SUMO1, SUMO2, TACC1, TBC1D1, TCF7, TERF2IP, THRAP3, TIMM10, TIMM13, TIMM8B, TMEM123, TMPO, TMSB4X, TOMM22, TOMM7, TOP1, TPM4, TRAPPC1, TUBB4B, TUFM, TXN2, TXNDC17, TXNIP, UBE2A, UBE2D2, UBE2I, UBE2R2, UBE2V2, UQCRB, UQCRFS1, UQCRQ, USP34, USP7, VDAC1, VPS29, XRCC6, YWHAH, ZNF106

Column: Table_1.xlsx-Table_S1-Unnamed_2
Caption: in Seurat. The gene lists for T cells signature and macrophages were listed in **Tables S1**  Click here for additional data file
Genes (66): ATP5ME, BCL3, BTG1, CCL4, CD69, CD81, CD8B, CD9, CEBPD, CHMP1B, CITED2, CRIP1, CTDSP1, CXCR4, DDIT3, DDIT4, DGCR6L, DUSP1, DUSP2, EGR1, ETS1, EVL, FOS, FOSB, GNAS, GPR171, GZMK, GZMM, H1-10, HCST, IER2, IFITM1, IFITM2, IFITM3, IL7R, JUN, JUNB, JUND, KLF2, KLRD1, LIME1, MZT2B, NFKBIA, NME3, NR4A2, PAXX, PIK3IP1, PRF1, PTP4A2, RGCC, RPL27A, RPSA2, SELENOM, SERTAD1, SOCS1, SPNS1, SUN2, TCF7, TLE5, TSC22D3, TXNIP, TXNL4A, UBALD2, UQCR11, ZFP36, ZFP36L2

Column: Table_1.xlsx-Table_S1-Unnamed_3
Caption: in Seurat. The gene lists for T cells signature and macrophages were listed in **Tables S1**  Click here for additional data file
Genes (353): AAK1, ABLIM1, ACAP1, AHNAK, AKAP13, AKAP9, AKNA, ANKRD11, ANKRD12, ANKRD36, ANKRD36B, ANKRD36C, ANKRD44, ARAP2, ARFGEF1, ARGLU1, ARHGEF1, ARHGEF7, ARID4B, ARID5B, ASH1L, ASXL2, ATF7IP, ATG2A, ATM, ATP2B4, ATP8A1, ATRX, ATXN1, ATXN7, BAZ2A, BCL11B, BCL9L, BCLAF1, BDP1, BICDL1, BIRC3, BIRC6, BLTP1, BPTF, BRD2, BRWD1, BTAF1, CAMK4, CASP8, CBLB, CCDC88C, CCNH, CCNL1, CCNL2, CD2, CD28, CD44, CD6, CD69, CD96, CDC14A, CDK11A, CELF1, CELF2, CEMIP2, CENPC, CEP350, CHD1, CHD2, CHD3, CLEC2D, CLK1, CNOT6L, CNST, CREBBP, CREBZF, CTLA4, CWF19L2, CYLD, CYTH1, DDHD1, DDX17, DDX24, DDX3X, DDX5, DDX6, DGKA, DIP2A, DMTF1, DOCK10, DOCK8, DUSP16, DYNC1H1, EEIG1, EML4, EP300, EP400, EPB41, EPC1, EPM2AIP1, ERAP2, ETS1, EVL, FLNA, FNBP1, FNBP4, FOSB, FOXO1, FOXP1, FRYL, FUS, FYB1, FYN, GCC2, GIMAP7, GLG1, GLS, GOLGA8B, GOLGB1, GPRIN3, HELB, HERC1, HIPK1, HIVEP2, HNRNPH1, HSP90AA1, HUWE1, IKZF1, IKZF3, IL6ST, IL7R, INPP4B, ITGA4, ITGAL, ITK, ITPKB, JAK3, JMJD1C, JUN, JUND, KANSL1, KAT6A, KAT6B, KDM2A, KDM5A, KDM6A, KLF12, KLF6, KMT2A, KMT2C, KMT2E, LENG8, LNPEP, LPIN1, LRBA, LUC7L3, LYST, MACF1, MAF, MAML2, MBNL1, MBP, MDM4, MED13, MKLN1, MLLT3, MLLT6, MON2, MPHOSPH8, MSI2, MT-ATP6, MT-ATP8, MT-CO1, MT-CO2, MT-CO3, MT-CYB, MT-ND1, MT-ND2, MT-ND3, MT-ND4, MT-ND4L, MT-ND5, MT-ND6, MYCBP2, MYH9, N4BP2L2, NFAT5, NFATC2, NFKBIZ, NIPBL, NKTR, NLRC3, NLRC5, NLRP1, NPIPB5, NR3C1, NR4A2, NSD1, NUFIP2, NUMA1, ODF2L, OFD1, OGA, OGT, P2RY8, PAG1, PARP15, PARP8, PBX4, PBXIP1, PCM1, PCNX1, PCSK7, PDE3B, PDE4B, PDE4D, PDE7A, PGGHG, PHC3, PHF3, PIK3IP1, PIK3R1, PLEC, PNISR, PNN, PPP1R16B, PPP2R5C, PRDM2, PRKCH, PRKX, PRP4K, PRPF38B, PRRC2B, PRRC2C, PTPN22, PTPRC, PYHIN1, RABGAP1L, RALGAPA1, RANBP2, RAPGEF6, RASA2, RASAL3, RASGRP1, RBL2, RBM25, RBM39, RBM5, RC3H1, RESF1, RICTOR, RIF1, RIPOR2, RLF, RNF19A, RNF213, RORA, RSRP1, RUNX3, SAMD3, SARAF, SCAF11, SENP7, SERINC5, SESN3, SETD2, SETD5, SETX, SF1, SF3B1, SFI1, SFPQ, SIRAL2, SKI, SLC2A3, SLC38A1, SLC38A2, SLC4A7, SLC5A3, SLC7A6, SLFN12L, SLFN5, SMCHD1, SMG1, SNRNP200, SON, SORL1, SPATA13, SPEN, SPOCK2, SPTAN1, SPTBN1, SRRM2, SRSF11, SRSF5, SRSF7, STAT3, STAT4, STAT5B, STK10, STK17B, STK38, STK4, SUN2, SYNE1, SYNE2, SYNRG, SYTL2, SYTL3, TAOK1, TBC1D2B, TC2N, TCF25, TCF7, THEM4, THEMIS, TMC8, TMEM131L, TMEM245, TNFAIP3, TNFRSF25, TNIK, TNRC6A, TNRC6B, TRA2A, TRAF1, TRANK1, TRPM7, TSPYL2, TTC14, TTN, TUT4, UBR2, UBR4, UBR5, USP15, USP34, USP36, USP47, UTRN, VPS13A, VPS13B, VPS13C, WIPF1, WNK1, WSB1, XRN1, ZAP70, ZBTB20, ZC3H12D, ZC3HAV1, ZFC3H1, ZFP36L2, ZMYM2, ZNF292, ZNF638, ZZEF1

Column: Table_1.xlsx-Table_S1-Unnamed_4
Caption: in Seurat. The gene lists for T cells signature and macrophages were listed in **Tables S1**  Click here for additional data file
Genes (143): ABI3, AKNA, AOAH, APMAP, APOBEC3G, ARHGDIB, BIN1, BTN3A2, C12orf75, CALM1, CBLB, CCL4, CCL4L1, CCL5, CCR5, CD2, CD247, CD3D, CD3E, CD3G, CD52, CD6, CD69, CD7, CD8A, CD8B, CD96, CD99, CHST12, CISH, CLDND1, CLEC2B, CLIC3, CMC1, CNN2, CORO1A, CST7, CTSW, CXCR3, CXCR4, CXCR6, DENND2D, DUSP2, EEIG1, EMB, EOMES, ETS1, EVL, F2R, FASLG, FYN, GIMAP4, GIMAP6, GIMAP7, GNLY, GYG1, GZMA, GZMB, GZMH, GZMK, GZMM, HCST, HOPX, IDH2, IFITM1, IFNG, IKZF3, IL2RB, IL2RG, IL32, ITGA1, ITGAL, ITGB7, ITM2A, ITM2C, KLRC1, KLRC2, KLRD1, KLRG1, KLRK1, LAT, LCK, LCP1, LCP2, LIME1, LYAR, MATK, MYH9, MYL12A, MYL12B, NCOR2, NFATC2, NHERF1, NKG7, OASL, PARP8, PDCD4, PIK3R1, PLAAT4, PPP1R18, PRF1, PRKCH, PSMB9, PSME1, PTPN22, PTPRC, PTPRCAP, PVRIG, PYHIN1, RABAC1, RAC2, RASAL3, RESF1, RPS26, RPS27, RUNX3, SAMD3, SCML4, SELPLG, SEPTIN1, SEPTIN7, SH2D1A, SH2D2A, SH3BGRL3, SHISA5, SLA2, SLFN5, STK17A, STOM, SUN2, SYNE1, TBC1D10C, TBCD, TC2N, THEMIS, TRAT1, TSEN54, WIPF1, XCL1, XCL2, ZAP70, ZFP36L2, ZNF683

Column: Table_1.xlsx-Table_S1-Unnamed_5
Caption: in Seurat. The gene lists for T cells signature and macrophages were listed in **Tables S1**  Click here for additional data file
Genes (258): A1BG, ABRACL, AIP, ANAPC16, ANTKMT, ARF5, ARF6, ARHGEF1, ARL6IP4, ARLN, ARPC5L, ATP5F1E, ATP5MC2, ATP5ME, ATP5MG, ATRAID, BAX, BBLN, BTG1, BTG2, C12orf57, C19orf53, CCDC107, CCDC167, CCDC85B, CCL4L1, CCL5, CCNH, CD2, CD3D, CD3E, CD52, CD69, CD8B, CD99, CDKN1A, CHCHD10, CHMP1B, CHURC1, CIB1, CIRBP, CKLF, CLPP, CLTB, COMMD6, COPE, CORO1A, COX14, COX17, COX5B, CRIP1, CSNK2B, CST7, CUTA, CYBA, CYCS, DAD1, DCK, DCTN3, DDIT4, DGUOK, DNAJB1, DPM3, DPP7, DUSP1, DUSP2, DYNLT1, ECH1, EEF1D, EEF1G, EGR1, EIF1, EIF3G, ELOB, ERP29, EVL, FAM174C, FAU, FIS1, FKBP8, FLT3LG, FOS, FXYD5, FYB1, GIMAP4, GIMAP7, GMFG, GPS2, GSTK1, GTF3A, GZMA, GZMK, GZMM, H2AJ, H3-3B, H3-5, HCST, HIGD1A, HINT1, HMOX2, HNRNPA0, HSPA1A, HSPA1B, IER2, IFI27L2, IFITM1, IFITM2, IFNG, IL32, JUN, JUNB, KLF6, KLRB1, KRT10, KRTCAP2, LCK, LEPROTL1, LIMD2, LIME1, LSM6, LSM7, LTB, MEAF6, MGST3, MIF, MRPL33, MRPL41, MT-ATP6, MT-CO1, MT-CO2, MT-CO3, MT-CYB, MT-ND1, MT-ND2, MT-ND3, MT-ND4, MT-ND5, MYL12A, MZT2A, N4BP2L2, NAA10, NCF1, NDUFAF3, NDUFB1, NDUFB10, NDUFB2, NDUFS7, NDUFS8, NICOL1, NKG7, NME2, NME3, NOP53, NOSIP, NXT1, OST4, PFDN2, PFDN5, PIK3IP1, PIN1, PLAAT4, PLP2, POLD4, POLR1H, POLR2J, POLR2K, PPDPF, PSME1, PTPRCAP, PVRIG, R3HDM4, RABAC1, RACK1, RBCK1, RBX1, REX1BD, RGS10, RNASEK, ROMO1, RPL10, RPL11, RPL12, RPL14, RPL18, RPL18A, RPL19, RPL22L1, RPL24, RPL28, RPL29, RPL30, RPL32, RPL35, RPL36, RPL36A, RPL36AL, RPL39, RPL41, RPL5, RPL7A, RPL8, RPS12, RPS15, RPS15A, RPS21, RPS27, RPS3, RPS4X, RPS5, RPS7, SCAND1, SEC61G, SEPTIN1, SERF2, SF3B5, SH3BGRL3, SIVA1, SKAP1, SNRNP70, SNRPD2, SOCS1, SPSB3, SRI, SRSF5, SSR2, SSU72, STING1, STUB1, TBCB, TECR, TMA7, TMEM160, TMSB10, TNF, TOMM7, TRABD, TRADD, TRAPPC1, TRIR, TRMT112, TSC22D3, TTC39C, TUBA1A, UBB, UBL5, UBXN1, UQCR10, UQCRHL, UQCRQ, UXT, VPS28, XCL2, ZAP70, ZFP36, ZFP36L2, ZNF428, ZNF683, ZNHIT1

Column: Table_1.xlsx-Table_S1-Unnamed_6
Caption: in Seurat. The gene lists for T cells signature and macrophages were listed in **Tables S1**  Click here for additional data file
Genes (322): ACAP1, ADAR, ALOX5AP, APOBEC3C, APOBEC3G, APOL2, APOL3, APOL6, ARAP2, ARHGEF1, ARHGEF3, ARID5A, ARLN, ARRDC3, ATP5F1E, ATP5MC2, ATP5MG, AZI2, BST2, BTN3A1, BTN3A2, BTN3A3, BUB3, CALCOCO2, CAPN2, CARD16, CASP1, CASP4, CBLB, CCL4L1, CCL5, CCND2, CCR5, CD164, CD2, CD247, CD27, CD38, CD3D, CD3G, CD47, CD48, CD53, CD8A, CD8B, CD96, CDC42SE2, CFLAR, CHMP4A, CHMP5, CHST12, CKLF, CLDND1, CLEC2B, CLEC2D, CMPK2, CMTR1, CNP, COX5A, CST7, CTLA4, CTSW, CXCL13, CXCR3, CXCR6, DDX24, DDX60, DDX60L, DEF6, DENND2D, DNAJA1, DNAJB1, DOCK8, DRAP1, DTX3L, DUSP4, DYNLT1, ECE1, EHD4, EIF2AK2, EIF4A2, ELF1, ELOB, EMB, EOMES, EPSTI1, ETNK1, ETV7, EVL, EXOSC9, F2R, FASLG, FBXO6, FYB1, FYN, GALM, GBP1, GBP2, GBP3, GBP4, GBP5, GIMAP1, GIMAP2, GIMAP4, GIMAP5, GIMAP6, GIMAP7, GNLY, GPBP1, GPR155, GPR171, GRAP2, GSDMD, GSTK1, GTPBP1, GZMA, GZMB, GZMH, GZMK, HAPLN3, HAVCR2, HCST, HELB, HELZ2, HERC5, HERC6, HERPUD2, HMGB2, HSH2D, HSPA1A, HSPA1B, HSPA6, HSPE1, ID2, IDH2, IFI16, IFI27, IFI35, IFI44, IFI44L, IFI6, IFIH1, IFIT1, IFIT2, IFIT3, IFIT5, IFITM1, IFITM2, IFNG, IKZF3, IL2RB, INPP4B, IPCEF1, IRF1, IRF2, IRF7, IRF9, ISG15, ISG20, ITM2A, JAK3, KLF2, KLRD1, KLRK1, LAG3, LAMP3, LAP3, LCK, LGALS9, LNPEP, LPIN2, LRBA, LY6E, LYST, MCOLN2, MIER1, MOV10, MT2A, MVP, MX1, MX2, MYD88, MYL12A, N4BP1, N4BP2L2, NAPA, NKG7, NLRC5, NMI, NOP53, NT5C3A, NUB1, OAS1, OAS2, OAS3, OASL, OCIAD2, ODF2L, OPTN, OXNAD1, PARP10, PARP12, PARP14, PARP8, PARP9, PDCD1, PFKP, PHF11, PIK3IP1, PLAAT4, PLSCR1, PMF1, PML, PNPT1, PPM1K, PPP1R2, PPP2R5C, PRDM1, PRF1, PRKD2, PSMA4, PSMA5, PSMB8, PSMB9, PSME1, PSME2, PTMS, PTPN22, PYHIN1, RAB27A, RAC2, RACK1, RASGRP1, RBCK1, RBPJ, RGS1, RGS2, RHOH, RIGI, RNF19A, RNF213, RSAD2, RTP4, RUNX3, SAMD3, SAMD9, SAMD9L, SAMSN1, SCML4, SH2D1A, SH2D2A, SHFL, SHISA5, SIRPG, SIT1, SLA, SLA2, SLAMF6, SLFN12L, SLFN5, SMCHD1, SP100, SP110, SP140, SPATA13, SPATS2L, SRSF7, STAT1, STAT2, STAT3, STK17A, STK4, STOM, SUB1, SUPT3H, SUSD3, SYNE1, SYNE2, SYTL3, TAGAP, TANK, TAP1, TAP2, TAPBP, TBC1D10C, TBCD, THEMIS, TIGIT, TMEM123, TMEM140, TMX1, TNFSF10, TNIP3, TOX, TRAF3IP3, TRAF5, TRAFD1, TRANK1, TRAT1, TRIM14, TRIM21, TRIM22, TRIM25, TRIM26, TRIM38, TRIM56, TYMP, UBA7, UBB, UBC, UBE2L6, USP15, USP18, UTRN, VAMP5, WIPF1, XAF1, XRN1, ZAP70, ZBP1, ZC3HAV1, ZNFX1
